Paper: PMC7373182
Gene lists read by software from the paper's tables and supplementary files (Rummagene). Names were converted to human gene symbols, whatever the organism studied; row order is not kept.

Column: supplementary_table_s3_bbz066.docx-0-Name
Caption: 3 miRNAs in the RNA-Seq show also a significant deregulation in the RNA-Seq data (**Supplementary Table S3**)  Click here for additional data file
Genes (216): ZNF697, GRSF1, LRFN4, CDH22, GMPS, SFRP1, NPAS2, CENPVL1, TBC1D12, TSHZ1, BRF1, FERMT1, FOXL2, F8A3, ESPN, CAST, JPH4, IGFN1, VGLL4, MGAT1, F8A1, MGAT5B, P2RY6, KCNH3, SLC27A3, SLC71A2, NKX3-2, TBC1D4, MAP3K6, GABRD, ARL4C, FOXD2, DDHD2, LETM1, TMEM255B, ILDR2, ZZEF1, MGAT4B, SLC25A6, KLF16, SKOR2, TPGS1, DVL1, HS3ST2, LEMD2, EPB41L4B, CENPB, SLC22A5, HES4, SHH, CENPVL2, SHB, ADAMTS7, CCDC92, FAM171A2, UBALD2, PIGS, MIB2, HS3ST4, NPTXR, SFPQ, SH2B2, RBMXL2, MSX1, SLC22A23, MXI1, IRX2, ATP2A3, KCNA7, FCGBP, PDE10A, KLHL35, SOX21, TFAP2E, NOTUM, C2CD3, CHGA, HCN2, TALDO1, HCN4, KLHL21, KCNE5, F8A2, TRIM8, CHST1, SAMD1, GXYLT2, ZNF316, NKX2-8, MAGI2, ZCCHC14, SLC16A8, FOXE3, PLCG1, WDR81, ESRP2, PACS2, NKX6-1, RAPGEF2, FMNL1, HELZ2, HOXB4, ELAVL3, ARHGAP23, PLPPR5, PGR, CHST2, CCNE1, ADRA1B, LTBP3, ZFPM1, AMH, IRS2, ITGB2, CEBPD, NLGN2, YTHDF1, ANKRD9, ASPNAT, TSC2, SP8, SHANK3, BAHCC1, MFHAS1, MAP3K1, ADAM15, U2AF2, BCL3, FAM20A, CGB7, GRB14, TNRC18, ADGRA2, EPPK1, NDFIP1, GRIN2D, SLC2A4RG, APC2, PCYT2, CMTM8, PAPPA, RNPEPL1, MYO1D, ANKRD65, TENT4A, FIZ1, ELAVL1, EHBP1L1, PTBP1, TF, AJAP1, IRF2BPL, ZNF865, FAM120C, OSBPL1A, FBXO41, NIT2, PHOSPHO1, LRRN4CL, NR2F6, NKX1-1, PLXND1, C11orf96, PKD1, SHISA7, PHF2, CASK, LRFN3, MIDN, HDAC4, ZNRF2, RASSF7, KHDRBS3, APPL2, XYLT1, BRSK2, UBE2F, CDT1, KCNMB4, NOVA2, EEIG2, PLPPR3, SOX4, HES2, KCNQ2, ATXN2, ZNF503, AGAP1, KCNQ1, TYMS, NKX1-2, TNS1, SOCS3, FASN, CLSTN1, EVX2, EPOP, FIGNL2, BHLHE41, GABBR2, TCF3, TIA1, ZMIZ1, CPLX1, SLAIN2, MDGA1, LINGO3, TBR1, CDK5R2, IFT27, AGAP3, ELAVL2, ATP11C, PPM1L, UTF1, HNRNPA1

Column: supplementary_table_s6_2nd_revision_bbz066.docx-0-Name_of_mRNA
Caption: against the differentially expressed mRNAs from the RNA-Seq and the predicted GATA6-AS1 mRNA interactions (**Supplementary Table S6**)  Click here for additional data file
Genes (10): NDFIP1, NLGN2, LTBP3, LETM1, MFHAS1, ATXN2, MAP3K1, MGAT4B, DDHD2, BRF1

Column: supplementary_table_s6_2nd_revision_bbz066.docx-1-Name_of_mRNA
Caption: against the differentially expressed mRNAs from the RNA-Seq and the predicted GATA6-AS1 mRNA interactions (**Supplementary Table S6**)  Click here for additional data file
Genes (40): RNASET2, LPIN1, ANKRD29, H2AZ1, EMP3, RABGAP1L, CCNG2, IGF2BP2, TMC6, HJURP, ATP1A1, SRGAP3, CARS1, RSPRY1, LTBP3, FKBP11, STAT3, SRGN, PPDPF, MYO9A, PNPLA8, ANKHD1-EIF4EBP3, TXNRD1, EIF4G1, USP37, UBE2T, TPRKB, CDKN3, CCNG1, DTL, FOXK2, PAN2, COL4A5, SORBS2, UBE2H, ZNF519, TFRC, PCNT, ALG5, DMKN

Column: supplementary_table_s4_bbz066.docx-0-Name
Caption: not shown. Interestingly, we found an overlap with 115 RNAs from the RNA-Seq data (**Supplementary Table S4**)  Click here for additional data file
Genes (109): TPRKB, NEDD4, PLAGL1, PARPBP, RGS2, SRGN, RSPRY1, NDUFAF2, DBF4B, CARS1, TRMT11, KIF13A, VPS8, MTHFD2L, KIAA1328, SLC1A3, HJURP, UBE2T, CLIC4, COL4A5, PTP4A2, DTL, TXN, SMIM14, FAM20A, FKBP11, PSMD14, SRGAP3, ANKRD23, CCDC122, DHX15, ALG5, EFCAB11, DOLPP1, PCNT, EIF4G1, METTL8, CCNG2, DMKN, BCAT1, FHIP1A, FAM91A1, PDE10A, GTPBP10, H2AZ1, TMC6, MRPL3, CPLX1, CDKN3, PPA1, LPIN1, RCL1, ANKHD1-EIF4EBP3, ATRNL1, SDCBP, RPL9, FOXK2, CCNG1, PAAF1, IKZF1, TUBA1B, COTL1, CCSER1, IGF2BP2, RPAP2, PPDPF, SORBS2, RABGAP1L, DPY19L3, STAT3, FCGBP, PAN2, ECHDC2, LTBP3, MKS1, ARIH2, GRB14, CHN1, WDR27, EMP3, UBE2H, CENPH, SH3GL2, TXNRD1, MARK1, ANAPC10, ATP1A1, PI4K2B, KLHL23, HS3ST2, MGST1, USP37, ANKRD29, DRC9, IMMP2L, SFRP1, MYO9A, GNL3, RNASET2, PNPLA8, MFAP3, SLC27A3, ZNF519, UBAC2, MARK3, SLC36A4, TFRC, HIF1A, MEIS1
